Paper: PMC8123291
Gene lists read by software from the paper's tables and supplementary files (Rummagene). Names were converted to human gene symbols, whatever the organism studied; row order is not kept.

Column: ijms-22-04477.nxml--Gene
Caption: which were normalized to those of 36B4. The primer sequences used are listed in **Table 1**  Primer sequences for quantitative real-time PCRForward36B4SREBP-1cACCαFASHDAC1HDAC2HDAC3HDAC4HDAC5HDAC6HDAC7HDAC8HDAC9HDAC10HDAC11
Genes (12): HDAC10, HDAC4, HDAC9, HDAC3, HDAC1, FAS, HDAC8, HDAC7, HDAC11, HDAC2, HDAC5, HDAC6
